Paper: PMC8278755
Gene lists read by software from the paper's tables and supplementary files (Rummagene). Names were converted to human gene symbols, whatever the organism studied; row order is not kept.

Column: 13287_2021_2473_MOESM2_ESM.docx-0-Marker_name
Caption: The cell surface expression of a panel of MSC markers (CD14, CD**2**)  Additional file 2
Genes (10): ITGB1, NGFR, THY1, ALCAM, CD14, NT5E, CD44, MCAM, CD34, PTPRC

Column: 13287_2021_2473_MOESM1_ESM.docx-0-Gene
Caption: stemness markers was examined using real-time RT-qPCR and their specific primer pairs (Suppl. Table **1**)  Additional file 1
Genes (9): STAG1, LIN28A, POU5F1, MCM6, RAD21, EXO1, CCNA2, KLF4, SOX2
